Source: Rummagene, which extracts columns of genes from supplementary tables. Genes are given as human symbols even where the study used another organism, and not in the table's order.

Genes (10): EFTUD2, GAPDH, IL6, TPM2, TGM2, MMP1, PTGS2, LUM, SPP1, IGFBP3
Column: 41419_2020_3040_MOESM1_ESM.docx-0-Gene
Caption: China; RNA was reverse transcribed to cDNA templates using random hexamers and a PrimeScript **1**  Supplementary Table 1

Paper: PMC7538941
